Gene lists read by software from the paper's tables and supplementary files (Rummagene). Names were converted to human gene symbols, whatever the organism studied; row order is not kept.

Genes (1389): AADAT, AAR2, AARS2, ABCB10, ABHD11, ABHD14B, ABT1, ABTB3, ACBD4, ACD, ACER3, ACKR1, ACKR3, ACOX1, ACSF3, ACSS3, ACTR8, ACVR1, ACY1, ADAMTS4, ADAT1, ADCY9, ADNP2, ADPGK, ADPRHL1, ADRA1B, ADRB1, AEBP2, AFAP1, AFDN, AFF4, AGA, AGBL4, AGFG2, AGO1, AGPAT4, AHDC1, AIMP1, AIMP2, AIRIM, AJAP1, AKAP13, AKAP8, ALDH1A3, ALDH1B1, ALG13, ALG2, ALG5, ALKBH2, ALKBH3, ALOX5AP, AMACR, AMER3, AMOTL1, AMPD3, ANAPC4, ANGEL2, ANKRD13A, ANKRD13C, ANKS1A, ANKS3, ANO8, ANOS1, ANXA1, ANXA3, AP3B1, AP3M1, APAF1, APH1B, AQP1, ARAF, ARB2A, ARC, ARFGAP3, ARFIP1, ARHGAP20, ARHGAP24, ARHGAP39, ARHGEF1, ARHGEF10, ARHGEF26, ARHGEF37, ARID1B, ARID4A, ARID5B, ARL6, ARMC9, ARMCX5-GPRASP2, ARMH3, ARRDC1, ARRDC2, ARVCF, ARX, ASAP3, ASB3, ASCC3, ASCL1, ASL, ASPA, ASPHD2, ASXL1, ATAD3A, ATF7IP, ATG14, ATG2B, ATG4C, ATP13A4, ATP6V1C2, ATP8B2, ATP9B, AUTS2, AVL9, AXIN1, B3GLCT, B3GNT2, B4GALT4, BAHD1, BAK1, BATF3, BAZ2A, BBIP1, BBS10, BBX, BCAM, BCAT1, BCKDHB, BEAN1, BEST1, BFAR, BICDL1, BPHL, BPTF, BRAP, BRCC3, BRD1, BRI3BP, BRIX1, BTBD7, BTG3, BUD13, BYSL, C11orf24, C12orf75, C14orf119, C17orf75, C1GALT1C1, C1QL1, C1orf159, C20orf96, C2orf42, C3orf38, C3orf70, C8orf82, C9orf40, CA14, CA7, CACFD1, CACHD1, CACNA1E, CACNA1G, CACNA1I, CACUL1, CANT1, CAPN15, CARD19, CARMIL1, CASK, CASKIN2, CASP1, CAVIN2, CBFA2T2, CBLL1, CBR3, CBR4, CC2D2A, CCDC112, CCDC117, CCDC152, CCDC159, CCDC32, CCDC34, CCDC9, CCN2, CCNA1, CCNI2, CCNK, CD276, CD55, CDADC1, CDC23, CDC42EP2, CDH11, CDHR1, CDK11A, CDK13, CDK8, CDKL2, CDKL5, CDKN1C, CDKN2C, CDR2L, CDYL, CEBPA, CENPN, CENPO, CENPS-CORT, CEP104, CEP57, CEP63, CEP70, CEPT1, CES4A, CETN3, CFAP263, CFLAR, CHAMP1, CHD6, CHML, CHMP6, CHORDC1, CHPF2, CHRM3, CHST11, CHST7, CHUK, CHURC1-FNTB, CIART, CLDN12, CLEC16A, CLIC5, CLK1, CLK2, CLK3, CLN5, CLN8, CLOCK, CLSTN2, CLVS1, CMBL, CMC4, CMPK2, CNEP1R1, CNIH4, CNOT12, CNOT9, CNTD1, COG2, COG5, COG6, COG7, COL16A1, COL4A5, COL5A2, COL6A2, COLEC12, COLGALT1, COMMD2, COMMD8, CORO6, CORO7, CPEB3, CPNE3, CPNE8, CPOX, CPQ, CRABP1, CREBRF, CRIPT, CRLS1, CRNKL1, CRYZ, CSGALNACT2, CSNK1G3, CSTF1, CSTF2, CTBP2, CTDSPL, CTSO, CTTNBP2, CUEDC1, CUL7, CUL9, CXCL16, CYB561D2, CYB5R2, CYBA, CYP2J2, CYP4V2, CYP4X1, CYS1, DCAF12, DCAF4, DCLRE1A, DCPS, DDTL, DDX21, DECR2, DENND2B, DENND3, DEPP1, DEPTOR, DERL2, DFFA, DGAT2, DGCR8, DGKA, DGKE, DGKG, DHRS13, DHRS3, DHRS4L2, DHX29, DHX33, DHX8, DICER1, DIDO1, DIPK1C, DIPK2A, DISP2, DLG5, DLGAP2, DMD, DMXL1, DNAAF10, DNAJC1, DNAJC13, DNAJC17, DNAJC2, DNAJC21, DNAJC24, DNAJC25-GNG10, DNAJC27, DNAJC3, DNAL1, DNASE1L1, DNMT1, DNMT3A, DOCK7, DOK4, DOLK, DOLPP1, DOP1A, DOP1B, DPH2, DRAM2, DRC11, DRC4, DRC9, DSN1, DTYMK, DVL2, DYNC2I1, DYRK4, DYSF, E2F1, EBF4, EBPL, ECHDC2, EDC3, EDEM3, EEA1, EED, EEF1AKMT2, EEF2KMT, EEFSEC, EHMT1, EIF5A2, ELAPOR2, ELK4, ELMOD3, ELOA, ELP4, EML1, ENAH, ENGASE, ENKD1, EOLA1, EP300, EPB41L4A, EPC1, EPHX2, EPS8, ERAP1, ERBB3, ERBB4, ERC1, ERI2, ERICH1, ERLIN1, ERO1A, ETNK1, ETS1, ETV1, EVA1C, EXOSC3, EXOSC8, FAABTP, FABP6, FADD, FAM131C, FAM135A, FAM174B, FAM184A, FAM185A, FAM193A, FAM222A, FAM89A, FAM91A1, FASTKD1, FASTKD2, FASTKD3, FBLN1, FBLN5, FBRSL1, FBXO10, FBXO16, FBXO17, FBXO32, FBXO33, FBXO38, FBXO42, FBXO6, FBXW9, FCF1, FEM1C, FERRY3, FEZF2, FGD1, FKBP10, FKBP15, FLNB, FLRT1, FLRT3, FNDC9, FNIP2, FOXK1, FOXP1, FOXP4, FPGS, FRS2, FRZB, FSTL5, FTSJ3, FUCA1, FUCA2, GALNS, GALT, GAPVD1, GARIN5A, GATAD1, GATAD2A, GATAD2B, GBE1, GCA, GEMIN6, GFPT1, GGH, GGT5, GID4, GIGYF1, GIMAP4, GIMAP7, GJC2, GKAP1, GLA, GLCCI1, GLDC, GLI4, GLIPR1, GLIPR2, GLMP, GMDS, GMEB2, GMPPA, GNA13, GNE, GNPDA2, GNPNAT1, GOLGA3, GOLGA8A, GON7, GPAM, GPATCH11, GPC5, GPD1, GPHRA, GPHRB, GPN3, GPNMB, GPR12, GPR137C, GPR153, GPR17, GPR26, GREM2, GRIK2, GRIN2C, GSDMD, GSE1, GSG1L, GSPT2, GTF2A1, GTF2E2, GTF2H3, GTF2H5, GTF2IRD1, GTF3C2, GTF3C3, GTPBP8, GUSB, H2BC12, HACL1, HAUS7, HBP1, HCLS1, HDAC7, HDHD3, HEATR5B, HEBP2, HEG1, HEPH, HERC4, HES1, HIGD1B, HILPDA, HINFP, HIP1, HMBS, HMG20B, HNMT, HOMER2, HPS6, HRH3, HS1BP3, HS6ST2, HSCB, HSD17B14, HSF4, HSPA14, HTR5A, HYAL2, HYCC2, ICAM2, ICE1, IDNK, IFI16, IFIT3, IFRD2, IFT122, IFT140, IFT172, IFT20, IGFBP3, IL11RA, IMMP1L, ING2, ING3, ING5, INO80C, INTS12, INTS5, IQGAP1, IRAG2, IREB2, IRF2, IRGQ, ISG20L2, ISY1, ITFG2, ITGA3, JADE1, JAG2, JMJD1C, JMJD4, KAT6B, KCNC3, KCND3, KCNK2, KCNK4, KCNN2, KCTD6, KCTD7, KCTD8, KDM2B, KDM4B, KDM5B, KHNYN, KIAA1217, KIAA1671, KIF13A, KIF13B, KIF22, KITLG, KLF10, KLF2, KLF3, KLF7, KLHDC4, KLHDC8B, KLHL18, KLHL29, KLHL32, KMT2A, KMT5B, KPNA5, KPTN, KRABD3, KRCC1, KRI1, KRIT1, KRR1, LAMB1, LAMB2, LARP4B, LAS1L, LDLR, LFNG, LGI2, LIAT1, LIMA1, LIMK2, LIMS2, LIPE, LIX1, LMAN2L, LMBRD2, LMNB2, LNPK, LONRF1, LPCAT3, LPIN1, LPXN, LRCH4, LRFN2, LRFN3, LRP12, LRRC24, LRRC28, LRRC37B, LRRC3B, LRRC40, LRRC57, LRRC61, LRRC75B, LRRTM3, LRRTM4, LRTOMT, LTBP4, LTN1, LTO1, LY86, LYPD1, LYPD5, LYPD6, LYPLA1, LYPLAL1, MACO1, MACROD2, MACROH2A2, MAGT1, MAMLD1, MAN1A2, MAP3K4, MAP3K9, MAP4K5, MAPK12, MAPK1IP1L, MAPKAPK3, MAPKBP1, MARCHF4, MARCHF8, MARCHF9, MBD6, MBLAC2, MBTPS2, MCAT, MCC, MCEE, MCF2, MCHR1, MCM3, MCTS1, MCU, MDK, MED11, MED19, MED22, MEGF10, MEPE, MERTK, METTL17, METTL22, METTL2A, METTL2B, MFAP1, MFSD11, MGAT4A, MIB1, MIDN, MIER1, MIF4GD, MIOS, MITD1, MIX23, MKLN1, MKNK1, MLXIPL, MLYCD, MMAB, MMD2, MOB3A, MOB3B, MOGS, MORC3, MOSPD2, MOXD1, MPZL1, MRM3, MROH1, MRPL19, MRPL50, MRS2, MSANTD4, MSL2, MSRB3, MTCL1, MTERF2, MTG2, MTMR12, MTMR3, MTUS2, MTX3, MUSTN1, MYL5, MYLIP, MYO18A, MYO1B, MYO1D, MYO9B, MYOM2, N4BP1, N4BP3, NAA15, NAB1, NARS2, NAV1, NBN, NBPF1, NBPF11, NBPF15, NCBP1, NCOA2, NCOA5, NDE1, NDST2, NDUFAF7, NECTIN2, NEDD9, NEIL1, NEK11, NEK4, NEK7, NEK9, NES, NEURL1B, NFATC2IP, NFIC, NFKBIB, NFYA, NHLRC3, NIN, NINJ2, NIPAL2, NKAP, NLN, NMT2, NOA1, NOC4L, NOL11, NOP2, NOTCH2, NPAS1, NPEPL1, NPIPB3, NPM3, NPR2, NPY1R, NRIP1, NSD1, NSMCE2, NSMCE4A, NSUN4, NT5DC1, NT5DC3, NT5E, NTAQ1, NUBP1, NUBPL, NUDT12, NUDT18, NUDT5, NUDT6, NUFIP2, NUP153, NUP58, NUP88, NXPE3, NXPH3, ODF2L, OLFML3, OLR1, OPHN1, OR2L13, OSBPL10, OSBPL5, OSBPL9, OSTM1, P2RX4, P2RY13, P4HA1, PABIR1, PACRG, PACRGL, PAK4, PALD1, PALLD, PALM2AKAP2, PANK3, PAOX, PAQR3, PARG, PARVA, PATL1, PATZ1, PCDH17, PCDH19, PCDHGA7, PCID2, PCNT, PCNX3, PCNX4, PCYT1A, PCYT1B, PDCL, PDE1C, PDE6B, PDE7B, PDE8A, PDE9A, PDIA2, PDIA4, PDK4, PDLIM3, PECAM1, PEDS1, PELO, PER3, PEX2, PEX5L, PEX7, PGAM2, PGM3, PHF13, PHF21A, PHF6, PHLDA1, PHLPP2, PHRF1, PIAS1, PIGG, PIGK, PIGO, PIGZ, PIK3C2A, PIK3C3, PIK3CA, PIK3CD, PIM1, PIM2, PIPOX, PLA2G12A, PLAA, PLCH1, PLCXD3, PLD2, PLD4, PLEKHA5, PLEKHA8, PLGRKT, PLPPR1, PLPPR5, PLSCR4, PLXDC1, PMF1, PML, PNMT, PNO1, PNPLA4, PNRC2, POLL, POLR1E, POLR2D, POU3F2, PPARGC1A, PPFIBP2, PPM1J, PPM1M, PRAG1, PREX2, PRKAB1, PRMT6, PRP4K, PRPF4, PRPF40A, PRR14, PRR5, PRR7, PRRG1, PRUNE1, PRXL2C, PSMD5, PSMD9, PTGFRN, PTH1R, PTPN18, PTPN2, PTPN3, PTPRB, PTPRG, PTPRJ, PVR, PWWP2A, PWWP3B, PXN, PXYLP1, PYM1, RAB23, RAB29, RAB34, RAB36, RAB3IP, RAB6D, RAB8B, RABIF, RAD1, RAD51D, RAI2, RAMAC, RAPGEF3, RARA, RASSF5, RASSF7, RB1, RBBP9, RBM12, RBM14, RBM38, RBM41, RBM48, RBM4B, RBM7, RBMS3, RBMXL1, RC3H2, RCC1L, RCOR2, RCOR3, RERG, RFFL, RFX4, RGR, RGS19, RHOF, RIC8B, RILP, RILPL2, RIMOC1, RIOK3, RIOX1, RLBP1, RMP64, RND3, RNF166, RNF180, RNF214, RNF24, RNF8, RNPEPL1, ROBO2, ROM1, RPAP1, RPF1, RPF2, RPP14, RPRD1B, RPS27L, RPS6KA5, RPS6KB1, RRP9, RTBDN, RTL10, RUFY1, RUNDC3B, RWDD2A, RWDD3, RWDD4, RYR2, SAC3D1, SACS, SALL1, SAMD10, SAMD4A, SAMHD1, SAP130, SARS2, SAYSD1, SCAF4, SCAF8, SCAMP2, SCFD2, SCPEP1, SDCCAG8, SDF2L1, SDR16C5, SEC24B, SEMA4B, SEMA4F, SEMA6A, SEMA6C, SERHL2, SETD2, SETDB1, SETMAR, SETX, SFSWAP, SGSH, SH3BP1, SHC1, SHF, SHKBP1, SHLD2, SHROOM2, SIAH1, SIAH2, SIGIRR, SIK2, SIKE1, SIMC1, SIN3A, SIRT6, SLC12A4, SLC12A6, SLC12A9, SLC13A5, SLC17A6, SLC25A13, SLC25A19, SLC25A20, SLC25A32, SLC29A3, SLC2A4RG, SLC2A5, SLC30A1, SLC31A1, SLC33A1, SLC35B3, SLC36A1, SLC36A4, SLC37A1, SLC37A3, SLC37A4, SLC38A7, SLC39A4, SLC3A1, SLC40A1, SLC4A2, SLC5A11, SLC66A1, SLC6A9, SLC7A10, SLC7A11, SLC7A6OS, SLC8A1, SLC8A3, SLITRK4, SMAD1, SMAD2, SMAD7, SMARCAL1, SMARCC1, SMC1A, SMG1, SMG8, SMOC1, SNX12, SNX18, SNX7, SORCS1, SORCS3, SOS2, SOWAHB, SP2, SP3, SPAST, SPATA13, SPATA7, SPECC1L, SPEG, SPEN, SPNS1, SPR, SPTSSA, SRARP, SREK1, SRR, SSBP2, SSH1, SSPN, SSTR2, ST3GAL1, ST3GAL6, ST7, ST8SIA5, STAMBP, STEAP2, STIM2, STK35, STK38L, STRN3, STYK1, STYXL1, SUCLG2, SUCO, SULT1A4, SUPT20H, SUSD5, SUSD6, SWI5, SYN3, SYNJ2BP-COX16, SYNRG, SYT17, TADA2A, TAF1C, TAF1D, TAF5L, TAF6L, TASOR, TBC1D10A, TBC1D12, TBC1D16, TBC1D22B, TBC1D23, TBC1D8, TBCK, TBL1X, TCHP, TDRD7, TEK, TENM2, TENT2, TEPSIN, TESK2, TFEB, THAP8, THBS2, THBS4, THEMIS2, THUMPD3, TIA1, TKFC, TLCD4, TLNRD1, TMC6, TMED5, TMED8, TMEM108, TMEM11, TMEM121, TMEM121B, TMEM132C, TMEM161A, TMEM186, TMEM201, TMEM237, TMEM243, TMEM263, TMEM266, TMEM33, TMEM39B, TMEM41A, TMEM62, TMEM63C, TMEM74B, TMIE, TMTC1, TNFRSF14, TNFRSF1A, TNFRSF25, TNFSF12-TNFSF13, TNPO1, TOP3A, TOPBP1, TOR1B, TOR3A, TOX2, TPBG, TPP2, TPRKB, TPRN, TRABD, TRAFD1, TRAPPC8, TREM2, TRIM11, TRIM14, TRIM24, TRIM33, TRIM35, TRIM46, TRIM65, TRIT1, TRMT1L, TRMT2A, TRNT1, TSEN34, TSHZ3, TSPAN33, TSPAN6, TSPO, TSTD2, TTBK2, TTC17, TTC5, TTF1, TTI1, TTLL11, TTLL5, TTPAL, TULP4, TVP23B, TXLNA, TXNDC11, TXNDC17, TYROBP, UBAP2, UBE2D1, UBR1, UBR5, UBXN8, UCK2, UFL1, UHRF2, UNKL, UPF3B, UPK3BL1, UQCC3, UQCC4, UQCC6, URI1, USP1, USP30, USP31, USP35, USPL1, UTP3, UTP6, UTRN, UVRAG, VCPKMT, VEZF1, VIPAS39, VLDLR, VPS37D, VRK1, VRK3, VSIR, VTI1A, VWA5A, VWA8, VWC2, WASHC5, WDR11, WDR17, WDR19, WDR24, WDR25, WDR33, WDR43, WDR44, WDR73, WDR81, WFDC1, WFDC2, WIPF1, WNT7A, WRAP73, WSCD1, XPO5, XPR1, XXYLT1, XYLT1, XYLT2, YAF2, YAP1, YBEY, YES1, YJU2, YJU2B, YTHDC2, ZBED11, ZBTB1, ZBTB14, ZBTB44, ZBTB7B, ZBTB9, ZC2HC1A, ZC3H4, ZC3H8, ZC3HC1, ZC4H2, ZCCHC10, ZCCHC14, ZCCHC7, ZCCHC9, ZDHHC12, ZDHHC13, ZDHHC2, ZDHHC20, ZDHHC21, ZDHHC23, ZFP36L2, ZFP64, ZFPM2, ZFYVE16, ZKSCAN1, ZNF12, ZNF134, ZNF142, ZNF174, ZNF181, ZNF184, ZNF189, ZNF195, ZNF205, ZNF23, ZNF251, ZNF275, ZNF276, ZNF280D, ZNF282, ZNF3, ZNF317, ZNF322, ZNF329, ZNF337, ZNF33B, ZNF34, ZNF354A, ZNF395, ZNF415, ZNF423, ZNF48, ZNF521, ZNF540, ZNF544, ZNF592, ZNF609, ZNF626, ZNF629, ZNF639, ZNF641, ZNF653, ZNF667, ZNF668, ZNF672, ZNF687, ZNF710, ZNF721, ZNF746, ZNF76, ZNF771, ZNF775, ZNF787, ZNFX1, ZNRF3, ZRSR2, ZSCAN26, ZZZ3
Column: gb-2014-15-3-r49-S10.xlsx-lev5-Gene
Caption: at a higher level of resolution, all of the expressed genes were divided into **10**  Additional file 10: Table S4hmC, mC, and modC levels on each strand of all individual genes  Click here for file

Genes (1391): AAAS, AATF, ABCB1, ABCB6, ABCB8, ABCB9, ABCC8, ABCD3, ABCG1, ABCG4, ABHD17C, ABHD4, ABL1, ABRAXAS2, ACADSB, ACBD3, ACO1, ACOT1, ACSS2, ACTA2, ACY3, ADAM10, ADAM15, ADAMTS8, ADARB2, ADCY6, ADCYAP1, ADGRF5, ADGRL2, ADK, ADO, AEBP1, AFF3, AGAP1, AGBL5, AGFG1, AGPAT5, AJM1, AK3, AKAP5, AKAP7, AKIP1, AKR1C1, AKR1C3, AKR7A2, AKT2, ALDH18A1, ALG14, ALG3, ALG8, ALKBH4, ALS2, AMBRA1, AMDHD2, AMOTL2, ANGEL1, ANKFY1, ANKHD1, ANKLE2, ANKRD10, ANKRD12, ANKRD13B, ANKRD28, ANKRD29, ANKRD52, ANKRD6, ANKRD65, ANO10, ANO3, ANXA2, AP3S2, AP4B1, APBB2, APLN, APLNR, APOC2, APOLD1, APPBP2, APPL1, APPL2, APTX, ARAP1, ARAP2, ARFGEF1, ARFGEF2, ARFGEF3, ARHGEF18, ARHGEF6, ARID1A, ARID4B, ARK2C, ARL4A, ARL5A, ARSA, ARSB, ASAP2, ASF1A, ASIC2, ATE1, ATF2, ATF5, ATG12, ATG16L1, ATG16L2, ATG5, ATP13A1, ATP8A2, ATRX, AZGP1, B3GALT6, B4GALT3, B4GALT7, BAX, BBOX1, BBS4, BBS7, BCAS4, BCCIP, BCL6, BCS1L, BLMH, BMI1, BMP7, BMS1, BNIP1, BOD1L1, BORCS5, BPNT1, BRAT1, BRD10, BRD3, BRD4, BRINP3, BRWD1, C15orf40, C15orf61, C16orf89, C1S, C1orf174, C1orf35, C1orf50, C1orf52, C2orf69, C4A, C5orf22, C7orf25, CABIN1, CABLES2, CABYR, CACNA1A, CACNA1B, CACNG4, CACTIN, CALD1, CALN1, CALU, CAMSAP3, CAND2, CAPG, CAPN10, CAPRIN2, CARMIL2, CARS2, CASP3, CASP9, CASTOR2, CAVIN1, CBARP, CBX4, CBX5, CCAR1, CCDC137, CCDC149, CCDC22, CCDC24, CCDC28B, CCDC51, CCDC82, CCDC85C, CCDC86, CCNC, CCND1, CCNDBP1, CCNG2, CCZ1B, CD24, CD52, CD53, CDC25B, CDC5L, CDH20, CDH8, CDK19, CDK4, CDK5RAP1, CDK7, CDKN2AIP, CDR2, CEBPZ, CELF6, CENPT, CERS5, CFAP68, CFH, CGNL1, CHADL, CHCHD5, CHD1L, CHD2, CHD8, CHDH, CHIC1, CHRD, CHRNA4, CHST15, CIAO2A, CIB2, CISD2, CKS1B, CLASRP, CLBA1, CLCC1, CLINT1, CLN6, CLPB, CLVS2, CNOT11, CNOT2, CNOT3, CNOT4, CNTN4, COA7, COG8, COIL, COL11A2, COL9A3, COMMD10, COMMD3-BMI1, COPG2, COQ10A, COQ3, COQ5, COQ7, COQ8A, COQ8B, CORT, CPD, CPEB1, CPEB2, CPLX3, CPNE7, CPNE9, CPSF3, CPSF6, CPT1A, CREBBP, CREBZF, CRELD2, CREM, CRH, CRK, CRTAP, CRTC2, CRTC3, CSK, CSNK2A2, CSRNP3, CSTF2T, CSTF3, CTDSP1, CTPS1, CTR9, CTU2, CUL4A, CUL5, CUTC, CUX1, CXCL12, CXXC1, CYGB, CYLD, CYP26B1, CYREN, D2HGDH, DAAM1, DCAF13, DCAF5, DCPH1, DCUN1D1, DCUN1D2, DDX19B, DDX46, DDX54, DELE1, DENND5B, DERL1, DGAT1, DGKQ, DHDDS, DHFR, DHRS4, DHX40, DIMT1, DIP2C, DIS3L, DLAT, DLX1, DNAJC10, DNAJC30, DNASE2, DOC2B, DPAGT1, DPH1, DPH3, DPH7, DPP8, DRP2, DUS3L, DUSP11, DUSP2, DUSP22, DYM, DYNC2I2, DYNC2LI1, DYNLT1, E4F1, EAF1, EARS2, EFEMP2, EFS, EHD1, EHD2, EIF2AK4, EIF2D, EIF4E, EIF4E2, ELOVL2, ELP1, EMC1, EMC8, EMX1, ENDOV, ENPP4, ENTPD3, EPC2, EPHB1, EPHX4, EPM2A, EPM2AIP1, ERBIN, ERLIN2, ERMP1, ESF1, ETFDH, EXD2, EXOC2, EXOC5, EXOC6, EXOC6B, EXOSC4, EXT1, FAF2, FAM110B, FAM133B, FAM13A, FAM149B1, FAM20C, FAM221A, FAM234A, FAM47E, FAM53B, FAN1, FAR2, FAXC, FBH1, FBXL14, FBXL18, FBXO25, FBXO28, FBXO45, FBXW2, FCER1G, FCHSD2, FEM1B, FEN1, FGF14, FGFRL1, FHIP1B, FHIP2B, FHIT, FIZ1, FKRP, FLCN, FLNA, FLRT2, FNDC3A, FOS, FOSL2, FOXK2, FOXN3, FRMD4A, FRMD5, FRY, FSTL1, FSTL4, FTSJ1, FUT9, FXR1, FXYD6-FXYD2, GAA, GABRA4, GADD45A, GALE, GALNT1, GALNT15, GAR1, GAREM2, GART, GCDH, GDF11, GDPD1, GFER, GGA2, GHDC, GIGYF2, GLB1, GLDN, GLE1, GMFG, GMPS, GOLGA4, GOLGB1, GOLT1B, GON4L, GPALPP1, GPAT4, GPATCH3, GPATCH8, GPD2, GPN2, GPR155, GPR176, GPR22, GPR85, GPSM2, GRID1, GRIK3, GRK5, GRK6, GRM2, GRWD1, GSDME, GSTZ1, GTPBP2, GUCD1, GUCY1A1, GYS1, GZF1, HACD2, HACE1, HACL2, HAPSTR1, HARS2, HAT1, HBS1L, HCCS, HCFC1, HCN1, HDAC1, HDAC2, HDAC8, HDAC9, HECA, HENMT1, HERC3, HERC6, HERPUD2, HGSNAT, HHIPL1, HIBCH, HIF1AN, HIPK3, HIRIP3, HIVEP3, HMGB3, HMGCLL1, HMGXB3, HNRNPLL, HOMER3, HS2ST1, HS6ST3, HSBP1L1, HSD11B1, HSD17B11, HSF2, HSPA4L, HSPB6, HTATIP2, HTR2A, HYI, IBTK, ICOSLG, IDH1, IER5, IFFO1, IFITM10, IFRD1, IFT43, IFT54, IFT80, IGF1, IGFBP5, IGFBP6, IGHMBP2, IGSF11, IKZF5, ILKAP, IMPA1, IMPACT, INPP5E, INPP5J, IPO8, IQCB1, IQCE, IQCK, IRAG1, ISLR, ISOC1, ITGA6, ITGB2, ITIH5, IZUMO4, JAGN1, JCAD, JMJD6, KANK1, KBTBD6, KCMF1, KCNB1, KCND2, KCNH2, KCNJ11, KCNJ3, KCNK3, KCTD12, KCTD15, KCTD21, KCTD5, KDM3A, KDM4A, KDSR, KHDC1, KHDC4, KHK, KIAA0319, KIAA1143, KIF17, KIT, KIZ, KLF15, KLF6, KLHL26, KLHL4, KLHL9, KNOP1, KNSTRN, KRABD4, KRT10, KRT17, KYAT1, LARP1B, LARS2, LBH, LEMD2, LEMD3, LENG1, LEO1, LEPROT, LETM1, LGALSL, LHFPL3, LIAS, LIFR, LIG4, LIN37, LIN52, LMAN1, LMO7, LNP1, LRFN1, LRRC14, LRRC23, LRRC49, LRRC4C, LRRC73, LRRN1, LRRN2, LSG1, LSM6, LTV1, LYRM2, LYRM7, LYSET, LYSMD1, MACF1, MAD1L1, MAGI1, MAGI3, MANF, MAP7, MAPK14, MAPKAPK2, MAPKAPK5, MARCHF2, MARCHF5, MARCHF7, MARK1, MAU2, MBIP, MBOAT2, MCCC2, MCHR2, MCM4, MCTP1, MCUR1, MDP1, ME2, MED13L, MED21, MED27, MED28, MED31, MED6, MED7, MEMO1, MEN1, MESD, MEST, METTL13, METTL3, MEX3C, MFAP3L, MFSD2A, MGMT, MIA3, MIEF1, MIEF2, MIER2, MIGA2, MKNK2, MLF1, MLH1, MMGT1, MNT, MOCS1, MOSPD3, MPHOSPH6, MPST, MRGBP, MRNIP, MRPL11, MRPL13, MRPL39, MRPS30, MRPS31, MRRF, MSANTD3, MSRB1, MTCL2, MTCL3, MTERF3, MTIF2, MTMR1, MTMR7, MTNAP1, MTO1, MTOR, MTRF1L, MTRR, MUS81, MVB12A, MVK, MVP, MYBPC1, MYEF2, MYH14, MYO6, MZF1, MZT1, NAA30, NAA35, NANOS3, NANS, NAT10, NAT9, NAV3, NBAS, NCOA6, NDUFAF5, NDUFAF6, NDUFC2-KCTD14, NDUFV3, NECAP2, NELFA, NETO2, NFIB, NGLY1, NIBAN2, NIF3L1, NIPSNAP3A, NKAIN4, NKAPD1, NLE1, NLGN4X, NMD3, NMRK1, NOAZFP, NOL4, NOL4L, NOP16, NOP9, NOS1AP, NPC1, NQO1, NR2C2, NR2E1, NR3C2, NRAS, NRBF2, NRBP2, NSUN2, NT5DC2, NT5M, NTNG1, NUDT1, NUDT15, NUP133, NUP42, NUP54, NUP62, NUP85, OARD1, OBI1, OBSL1, ODF2, OGFOD1, OPRL1, ORAI2, OSBP2, OSBPL8, OSGEP, OSGIN2, OSTC, OXSR1, P2RX5, PABPC1L2A, PABPC1L2B, PACC1, PACSIN3, PAK1IP1, PAK2, PAK3, PAK5, PALS1, PANK4, PANX1, PARP3, PBDC1, PCCA, PCDH8, PCDHAC2, PCDHGA1, PCDHGA10, PCDHGA11, PCDHGA12, PCDHGA2, PCDHGA3, PCDHGA4, PCDHGA5, PCDHGA6, PCDHGA9, PCDHGB1, PCDHGB2, PCDHGB3, PCDHGB4, PCDHGB5, PCDHGB6, PCDHGB7, PCDHGC4, PCGF2, PCLO, PCMTD1, PCSK7, PCYOX1L, PDCD2L, PDCD4, PDCD7, PDGFB, PDGFRA, PDGFRB, PDLIM7, PDS5B, PDZD8, PDZRN3, PENK, PER1, PEX6, PFKFB2, PGAP3, PGAP6, PHAF1, PHC1, PHF12, PHF2, PHF20, PHF3, PIAS4, PIGC, PIGF, PIGP, PIGU, PIK3R3, PIK3R4, PIP5K1A, PKDCC, PLA2G15, PLAAT4, PLAT, PLCL1, PLCL2, PLEKHA2, PLEKHA3, PLEKHG3, PLEKHG5, PLEKHM3, PLIN3, PLPP5, PLXNA2, PLXNB2, PLXNB3, PMEPA1, PMF1-BGLAP, PNISR, PNKP, PNOC, PNPLA2, POLD4, POLG, POLR1C, POLR2J2, POLR2M, POLR3A, POLR3E, POLR3F, POMT1, POMT2, POP4, POPDC3, PORCN, PPFIA1, PPIE, PPIL3, PPL, PPM1E, PPM1F, PPM1L, PPOX, PPP1R13B, PPP1R14C, PPP1R15B, PPP1R9A, PPP2R1B, PPP3CC, PPP4R1, PPP4R3A, PPP6R3, PPTC7, PRDM4, PRELID3B, PRICKLE2, PRKAB2, PRKCD, PRKCI, PRKDC, PRKN, PRMT7, PRORP, PRPF18, PRPF3, PRPF38A, PRPF38B, PRPF40B, PRR12, PRR18, PRTFDC1, PSEN2, PSMG4, PSPH, PTBP2, PTCD3, PTHLH, PTP4A3, PTPN1, PTPN20, PTPRC, PTPRE, PTPRO, PTPRU, PURA, PWP2, PWWP2B, PXMP2, PYCR1, PYCR3, RAB11FIP2, RAB22A, RAB27B, RAB37, RAB3GAP2, RAB8A, RAB9A, RAB9B, RABL2A, RABL3, RAD17, RAD50, RAI1, RALGAPA1, RALGAPB, RALGPS1, RAMP3, RANBP2, RARB, RARS2, RASA3, RASA4, RASAL1, RASGRF2, RASGRP2, RBBP5, RBL2, RBM15B, RBM26, RBM6, RBMX2, RCHY1, RCSD1, RELA, RELCH, RETREG3, REV1, REXO2, RFC1, RFC2, RFPL2, RFTN2, RFXANK, RGN, RGP1, RGPD6, RGS10, RGS11, RGS20, RGS6, RHBDD3, RHEBL1, RIC3, RIMKLA, RIMKLB, RIOK1, RLIG1, RLIM, RMC1, RNASEH1, RNASEH2C, RNF111, RNF115, RNF121, RNF139, RNF144A, RNF182, RNF19B, RNF215, RNF216, RNF31, ROBO1, RP9, RPAP3, RPE, RPL39L, RPP25, RPP30, RPP40, RPRD2, RPS6KA3, RPS6KB2, RPS6KL1, RPTOR, RPUSD4, RRAGB, RRAGD, RRAS, RRBP1, RRM2B, RRN3, RRP12, RSF1, RSPH1, RSPRY1, RSU1, RTKN, RTN4RL1, RTN4RL2, RUBCN, RXRG, RYBP, S100A11, S1PR5, SANBR, SAP30, SAR1B, SATB2, SBNO1, SCAPER, SCN8A, SCNM1, SCRN2, SCYL2, SDCBP2, SDHAF4, SEC16A, SEC22C, SEL1L3, SELENOI, SELENOO, SELPLG, SEMA3G, SEMA4C, SEMA6D, SENP5, SENP6, SESN3, SESTD1, SETD5, SETD7, SF3B3, SFXN4, SGK1, SGMS1, SGPP1, SGSM1, SH3BGR, SH3GLB1, SH3RF1, SHANK2, SHISA7, SHMT2, SIL1, SIRAL1, SIRAL2, SKAP2, SLC12A2, SLC15A2, SLC16A1, SLC16A14, SLC16A2, SLC17A5, SLC24A3, SLC25A14, SLC25A17, SLC25A29, SLC25A40, SLC25A42, SLC26A11, SLC27A1, SLC29A1, SLC2A11, SLC2A8, SLC35A1, SLC35B4, SLC35E2B, SLC35F6, SLC35G2, SLC38A10, SLC39A13, SLC39A14, SLC39A8, SLC43A2, SLC45A1, SLC45A4, SLC52A2, SLC6A12, SLC6A15, SLC7A14, SLC9D1, SLCO1C1, SLCO3A1, SLITRK2, SLITRK3, SLMAP, SLX1B, SMC3, SMG9, SMIM12, SMIM15, SMIM24, SMNDC1, SMPD3, SMU1, SMURF1, SNAP29, SNAPC2, SNRNP40, SNRPG, SNX13, SNX25, SNX30, SNX8, SNX9, SOCS5, SOCS7, SORD, SOX9, SPACA9, SPAG16, SPATA2L, SPATS2, SPECC1, SPEF1, SPIRE2, SPON2, SPPL2B, SPRED1, SPTB, SPTLC2, SPTSSB, SRC, SRCAP, SRF, SRPK1, SRRD, SRRM1, SRRM3, SRRM4, SS18, SS18L1, SSR1, SSTR1, ST3GAL2, STAG2, STAMBPL1, STARD4, STK40, STMP1, STOX1, STPG1, STRBP, STT3A, STXBP5, STXBP5L, SULT1A3, SUPV3L1, SUZ12, SWAP70, SYNE1, SYS1, SYT2, TACO1, TADA2B, TAF12, TAGLN, TANC2, TAPT1, TARS3, TATDN1, TATDN3, TBC1D22A, TBC1D24, TBC1D25, TBK1, TBL2, TBL3, TCAIM, TCERG1, TCF20, TCFL5, TCN2, TCOF1, TCP11L1, TCTN3, TDRKH, TELO2, TEN1, TENT4A, TFAM, TFCP2, TFIP11, TGFBR2, THAP5, THEM6, THOC5, THUMPD1, TIAL1, TIMP1, TIPE3, TK2, TLCD5, TLK2, TM4SF1, TMCC1, TMCO1, TMED1, TMED7, TMEM106B, TMEM125, TMEM128, TMEM131, TMEM132D, TMEM134, TMEM165, TMEM170B, TMEM176A, TMEM176B, TMEM177, TMEM179B, TMEM18, TMEM198, TMEM212, TMEM235, TMEM242, TMEM43, TMEM60, TMEM80, TMEM91, TMEM97, TMPO, TMTC2, TMUB1, TNFSF10, TNKS, TNKS2, TNR, TNRC18, TNRC6A, TNS1, TOB2, TOGARAM1, TP53I13, TPGS1, TPR, TPRA1, TPST1, TRAF3, TRAM1, TRAPPC11, TRAPPC2, TRHDE, TRIAP1, TRIM36, TRIM47, TRIP6, TRIQK, TRMT10C, TRMT11, TRMT6, TRMT61A, TRMU, TRPM2, TRUB1, TSC1, TSFM, TSLIG2, TSPAN9, TSR1, TTC33, TTC4, TTC8, TTLL1, TUBGCP4, TUBGCP5, TUBGCP6, TUSC1, TXNDC12, TXNDC9, TXNRD2, TYK2, TYW3, U2SURP, UBALD2, UBE2Q2, UBE2W, UBE3B, UBN1, UBR4, UBTD1, UBXN2B, UCHL3, UNC119B, UNC13B, UNC45A, UPF2, USP2, USP21, USP27X, USP48, USP8, UST, VAV2, VCF1, VEGFA, VEZT, VIRMA, VMA21, VPS13D, VPS18, VPS26C, VPS33A, VPS37B, VPS37C, VWF, WASF2, WASHC2A, WBP1L, WDFY1, WDFY3, WDR12, WDR20, WDR41, WDR55, WDR59, WDR70, WDR75, WDR77, WDR83, WIPF3, WSCD2, XBP1, XIAP, XPC, XRN2, YAE1, YEATS2, YIF1B, YIPF4, YIPF5, YIPF6, YLPM1, YPEL1, YRDC, YTHDF3, ZBED5, ZBTB11, ZBTB17, ZBTB35, ZBTB38, ZBTB45, ZC3H13, ZC3H7A, ZCCHC3, ZDHHC5, ZFP1, ZFP36, ZFP90, ZFYVE19, ZFYVE28, ZMYM2, ZMYND8, ZNF219, ZNF22, ZNF24, ZNF248, ZNF263, ZNF331, ZNF335, ZNF33A, ZNF384, ZNF397, ZNF414, ZNF436, ZNF488, ZNF512B, ZNF524, ZNF576, ZNF655, ZNF680, ZNF711, ZNF740, ZNF777, ZNG1B, ZSWIM8, ZXDC
Column: gb-2014-15-3-r49-S10.xlsx-lev6-Gene
Caption: at a higher level of resolution, all of the expressed genes were divided into **10**  Additional file 10: Table S4hmC, mC, and modC levels on each strand of all individual genes  Click here for file

Paper: PMC4053808 (part 3 of 5)
